Paper: PMC6363485
Source: Rummagene, which extracts columns of genes from supplementary tables. Genes are given as human symbols even where the study used another organism, and not in the table's order.

Column: idr-12-321.nxml--Name
Caption: caseum, cavitary granuloma cells, cavitary granuloma caseum, and solid granuloma cells were shown in **Table 4**  The log2 label-free quantification intensity of signature genes in caseous granuloma caseum, cavitary granuloma cells, cavitary granuloma caseum, and solid granuloma cellsHNRNPDCYBBTSPOSLC9A3R1FNBP4STAT1
Genes (24): ANAPC1, NHERF1, CYB561, FNBP4, LOXL3, GPR63, ZNF91, TSPO, RSL24D1, TMEM51, HNRNPD, BANK1, STAT1, CA5B, PRKCQ, ATOSA, NELL2, TRIB2, EPHA4, LYRM1, QSOX2, CD36, CYBB, NPRL2

Column: idr-12-321.nxml--Protein
Genes (6): STAT1, NHERF1, HNRNPD, FNBP4, TSPO, CYBB
